Source: Rummagene, which extracts columns of genes from supplementary tables. Genes are given as human symbols even where the study used another organism, and not in the table's order.

Genes (19): CDK4, MAPK14, FN1, CASP9, IL6, TP53, EIF4G1, CASP7, NFKBIA, JUN, TGFB1, CASP3, NFKB1, F2, NRP1, RELA, PTGS2, MYC, BAX
Column: molecules-24-01423.nxml--Gene_Name
Caption: Twenty proteins were found to bind with SSd and were ranked by docking scores (**Table 1**)  Docking results of SSd and potential targetsPTGS2NRP1RELACDK4NFKBIAF2P53BCL-2MAPK14IL6CASP9CASP3EIF4G1FN1NFKB1TGFB1JUNBAXCASP7MYC

Paper: PMC6480384
